Source: Rummagene, which extracts columns of genes from supplementary tables. Genes are given as human symbols even where the study used another organism, and not in the table's order.

Genes (12): CHD7, COL7A1, DNM1L, GLB1, HSD17B4, KCNQ2, PCDH19, PDHA1, PIK3CA, PTPN11, RYR2, WT1
Column: 41591_2023_Article_2401.pdf-4-Gene_KMT2DUn_Un

Genes (75): AAAS, ABRACL, AHCTF1, APOE, CA12, CALML3, CDKN2A, COLEC12, DBI, DKK1, EFS, FAM171A1, GLE1, GLRX, HACD1, IGF2BP3, IGFBP6, ITGB3, JPT1, LAMTOR5, LIMCH1, LOX, MCOLN1, MTPN, MYH14, NDC1, NENF, NUP107, NUP133, NUP153, NUP155, NUP160, NUP188, NUP205, NUP214, NUP35, NUP37, NUP42, NUP43, NUP50, NUP54, NUP58, NUP62, NUP85, NUP88, NUP93, NUP98, PDCD1LG2, RAE1, RANBP2, RBPMS, RDH10, REEP4, RNF181, RPLP1, RPLP2, S100A11, S100A6, SEC13, SERPINB2, SERPINC1, SERPINF2, SLC7A11, SRXN1, SULF1, SYNPO2, TMEM200A, TMSB10, TMSB4X, TNFRSF11B, TPR, TUBA1C, UCHL1, UQCRH, USP53
Column: 41591_2023_2401_MOESM1_ESM.pdf-49-Unnamed_0
Caption: ultra-rapid WGS cohort (n = 290), compared to previous ultra-rapid ES cohort (n = **1**)  Supplementary Tables 1–5

Genes (78): ADAMTS1, ADAMTSL1, ANXA3, APBB1IP, ARL8A, ASB6, BID, C6orf120, CCND1, CCNDBP1, CD59, CD99, CDH2, CLEC2B, CLGN, COX5A, COX5B, COX6B1, COX7A2, CPNE1, CRIM1, CUTA, DCBLD2, DCLK1, DPYSL4, ELOB, EPHB2, ERH, EXT1, F3, FBN2, FKRP, FTL, HGFAC, HMGA2, HNMT, HPCAL1, HSPA2, HSPB6, ITGA2, JCAD, KRT18, LACC1, MIF, MME, MYL6, NCALD, NDFIP2, NDN, NFU1, PACSIN3, PAMR1, PEA15, PHLDA2, PLAT, PLIN3, PRKAG2, RACGAP1, RANGRF, RND3, RRM2, S100A9, SCIN, SDC1, SELENOS, SERPINE1, SGTB, SH3RF1, SLIT1, SMURF2, SVIL, TMEM208, TSPYL1, TXNRD1, UBE2S, VCAN, WDHD1, YAP1
Column: 41591_2023_2401_MOESM1_ESM.pdf-50-Gene_names
Caption: ultra-rapid WGS cohort (n = 290), compared to previous ultra-rapid ES cohort (n = **1**)  Supplementary Tables 1–5

Genes (78): AAMDC, ABCB8, ACTBL2, APOB, ARG1, ATOX1, ATP5F1D, ATP6V1F, AZGP1, BANF1, BOD1, BRI3, CCN2, CDKN1A, CIAO2B, CLIC3, COBLL1, CRELD1, CYB5A, CYP1B1, DAGLB, DCD, DMD, DYNLL1, DYNLRB1, EEF1AKMT1, EIF1, ELOC, FAM180A, FANCI, FAT1, FDX2, FGF2, FUCA1, GNG12, IL17RA, IQGAP3, JUN, KIF23, KLHL11, LDLRAP1, MACF1, MDP1, MKI67, MYL6B, NCOA4, NCS1, NDOR1, NDUFB11, NEDD8, OSCP1, PBK, PFDN5, PITPNC1, PKP4, PLXNA3, POLA1, PRMT9, PTGS1, PTX3, RRN3, S100A10, S100A16, S100A4, SELENOM, SERPINB12, SH3BP5L, SLC9A7, STARD7, STC2, TK1, TMEM47, TNFAIP2, TSC22D2, TSEN15, TYMS, UGCG, USF2
Column: 41591_2023_2401_MOESM1_ESM.pdf-51-Gene_names
Caption: ultra-rapid WGS cohort (n = 290), compared to previous ultra-rapid ES cohort (n = **1**)  Supplementary Tables 1–5

Genes (78): ACSS3, AK6, ALG3, AMPH, APMAP, ASB1, ATP13A3, ATP6V0D1, BUD23, CALD1, CDK1, CLDN11, CNN1, COMMD6, CREB3L1, CYB5B, DGKQ, DNAJB4, DSG1, EPS8L2, F2, FGFR1, FMN2, FTH1, GAA, GEMIN6, GPCPD1, GPR108, HBA1, HECW2, HGH1, HMGA1, HSPB7, IFNGR1, IGF2BP1, IGSF8, ISCA2, LIMK1, LOXL2, LTBP1, LYZ, MAPK8, MFSD1, NAA40, NCAPG2, OPHN1, P3H2, PEX12, PLEKHM1, POLR2I, POLR2L, POLR3A, POLR3F, PPCDC, PRNP, PZP, RAD23A, RBSN, RFTN2, RPP14, RPS6KB2, SCARB1, SDC2, SERPINE2, SGTA, SIK3, SMTN, SRI, STX3, TIMP3, TOM1L2, TOP2A, TPST1, UBQLN4, UHRF1, YIPF6, ZDHHC6, ZNRD2
Column: 41591_2023_2401_MOESM1_ESM.pdf-52-Gene_names
Caption: ultra-rapid WGS cohort (n = 290), compared to previous ultra-rapid ES cohort (n = **1**)  Supplementary Tables 1–5

Genes (78): ANXA5, APLP2, ATF6B, ATP11A, ATP8B1, BASP1, C1QTNF5, C8orf33, CACNB3, CAPG, CCN1, CD9, CDAN1, CEMIP2, CHAF1B, CHPF, CHST3, CNPY2, COA6, COL6A2, COMMD8, CPNE7, DHFR, DOHH, DPH2, ENSA, ENTPD4, EPB41L3, FADD, FAM177A1, FAT4, FLNC, HDAC4, HEG1, ISG20L2, IVNS1ABP, KANK1, LAGE3, LRRC8C, LRRC8D, MASP1, MKLN1, NDUFAF5, NFASC, NMT2, NT5E, NUDT2, OSBPL10, PFKFB3, PGRMC1, PHYKPL, POM121C, PXDC1, PYCARD, QPRT, QSOX1, RC3H1, RGS19, SFT2D3, SH2D4A, SLC17A5, SLC20A2, SLC29A1, SLC2A6, SLC36A1, SLC39A7, SQOR, STARD3NL, STK17A, TAMM41, TMBIM6, TMEM41B, TNRC6A, USP11, USP28, VMA22, YIPF5, ZCCHC17
Column: 41591_2023_2401_MOESM1_ESM.pdf-53-Gene_names
Caption: ultra-rapid WGS cohort (n = 290), compared to previous ultra-rapid ES cohort (n = **1**)  Supplementary Tables 1–5

Genes (78): A2M, ABT1, AKT1S1, B4GALT4, BAIAP2L1, BOLA2, CARD6, CAV2, CDC42EP2, CEP170, CEP55, CIT, CNST, COPZ1, COPZ2, CTSB, DCTPP1, DDA1, DHPS, DLGAP5, DPY19L3, ERCC1, FBLIM1, FBLN1, GLI2, GSTM4, GYG1, HERC4, HINT2, HSPA1L, IGF2R, INTS12, KCNMA1, LAMTOR3, LDAF1, LMBRD2, MAP3K20, MAPRE3, MARCKSL1, MGAT5, MORF4L2, MOXD1, NDC80, NPC2, OSTM1, P2RX4, PAM, PCBD1, PIKFYVE, PISD, PRIM2, PSMD10, PUM2, RIGI, RMP64, RUFY3, SERPINB7, SIPA1L1, SLC52A2, STAMBPL1, STEAP1, SUMF2, SYNPO, TAF4, TFB2M, TMEM175, TOR3A, TPBG, TPM1, TTC39C, TXN2, TXNDC15, TYW1, UAP1, UBAP2, UBE2G2, UFM1, WIPF2
Column: 41591_2023_2401_MOESM1_ESM.pdf-54-Gene_names
Caption: ultra-rapid WGS cohort (n = 290), compared to previous ultra-rapid ES cohort (n = **1**)  Supplementary Tables 1–5

Genes (78): AGFG2, ANKRD13D, ANKRD52, AP5S1, ARPP19, ATG4A, ATP7A, ATP8B2, AVL9, BLTP3B, C5orf15, C6orf47, CAPNS1, CDYL, CEP131, CLDND1, COL11A1, CSGALNACT2, DAB2, DCAF16, DCP1A, DERL1, DNAJC16, DNMBP, EHD1, FOSL1, GALM, GINM1, GK, GMFG, GPR176, HSPG2, INA, KPNA2, LARP4, MCAT, MFSD8, MRAS, MYO5A, NDUFA5, NMRAL1, NRBP1, PBLD, PKM, PKN1, PODXL, POLG, POLR1F, PPP2R5B, PSTPIP2, PTPN21, RABIF, RAI14, RB1, RTL8C, SAMD9L, SCAMP3, SCRN1, SLC38A2, SLC4A7, SNX19, SPTY2D1, ST7, TARBP2, TCF20, TMCO4, TOM1, TRIM11, TRPC4AP, TTC13, TTF2, UBQLN2, UCHL3, UCK2, UPP1, UXS1, WNT5A, WWC2
Column: 41591_2023_2401_MOESM1_ESM.pdf-55-Gene_names
Caption: ultra-rapid WGS cohort (n = 290), compared to previous ultra-rapid ES cohort (n = **1**)  Supplementary Tables 1–5

Genes (76): ABCD4, ADAM15, ARL2BP, ATP5ME, ATP6AP1, ATP6V0A1, BCL2L1, BCL2L13, BLOC1S4, CAVIN2, CBLB, CCNT1, CD44, CD68, CDH13, CDR2, CEP170, CHEK1, CHP1, COXFA4, CPEB2, CRTC1, DICER1, DSC1, DUSP3, ECD, ERCC4, FBXW8, FUCA2, GANC, GFPT1, HAX1, HPF1, IGF1R, ITGBL1, KCTD5, LIG1, LSM1, LSM7, MAN2B1, MOCOS, MROH1, NBEAL1, NID1, NSRP1, PAAF1, PIEZO1, PRPS1, RALGPS2, RAPGEF1, RBIS, RHOB, RLIG1, RPA3, RRM2B, SCYL3, SH3BGRL, SKP1, SLC12A6, SLC30A6, SMC5, SP3, TANC2, TECPR2, TLCD3A, TNFRSF10B, TSC22D4, TSR3, TUBB2A, UTP11, VMA12, VTI1B, WDR35, YRDC, ZBTB21, ZNHIT2
Column: 41591_2023_2401_MOESM1_ESM.pdf-56-Gene_names
Caption: ultra-rapid WGS cohort (n = 290), compared to previous ultra-rapid ES cohort (n = **1**)  Supplementary Tables 1–5

Genes (78): ABLIM3, APBB1, ARL6, ATG12, ATP5MF, BAG4, BSDC1, CASKIN2, CCDC92, CEMIP, CISD3, CLTB, COMMD7, CRYBG3, CSTF2, DDX21, DNMT1, EPDR1, FAH, FEZ2, FHIP2B, FHL1, FMNL2, GLA, GPATCH8, GPC1, HECTD4, HPS5, IDUA, IFT122, KATNAL1, KBTBD4, KIF1C, LASP1, MAD2L1, MAP2K3, MED24, MINDY2, MMADHC, MRPL50, NAT1, NFKBIB, NUDT15, PDE4DIP, PDPK1, POLR3B, POMGNT1, PRRC2B, PRSS23, PSMG4, PYGL, RAB11FIP2, RANBP10, RANGAP1, RCN2, RFLNB, SAMD4A, SERPINB8, SH3BP4, SLC35E1, SLC39A1, SLC8A1, SPTLC2, STAM, SYNGR1, TMEM185B, TMEM230, TOMM22, TOR1B, TRAFD1, TRAM1, TSLIG1, TTC9C, UGGT2, USP22, VMA21, ZFAND3, ZGPAT
Column: 41591_2023_2401_MOESM1_ESM.pdf-57-Gene_names
Caption: ultra-rapid WGS cohort (n = 290), compared to previous ultra-rapid ES cohort (n = **1**)  Supplementary Tables 1–5

Genes (78): ACOT11, AFAP1, ALDH1A3, AMOTL2, APBB2, ARSB, BORCS6, BUD13, C7orf25, CDK4, CDK7, CLIP1, CMPK1, COL4A1, COTL1, CSTB, CUL4B, DCP1B, DUSP11, ENTPD5, ERGIC1, GABARAPL2, GALNT11, GGA3, GID4, GLIPR1, GMFB, HYI, IFIT3, ISCA1, ITGB1, ITM2B, ITPA, KEAP1, LMBRD1, LRCH2, MACROH2A2, MAGED1, MBOAT7, MCRIP1, METTL9, MFSD12, MGAT4B, MPZL1, NAA20, NOA1, NQO2, NTM, PDZD11, PEDS1, PIN4, PPHLN1, PPP2R2D, PRDX5, PTRHD1, RASSF8, RHOBTB3, SAAL1, SEC11C, SLC2A10, SLC44A2, SMPD1, SYDE1, TCIRG1, TECPR1, TMEM131, TMEM59, TMEM65, TMUB1, TUBB3, UBL4A, UBL7, UBQLN1, UTP25, VANGL1, WDR44, ZFP36L2, ZMAT2
Column: 41591_2023_2401_MOESM1_ESM.pdf-58-Gene_names
Caption: ultra-rapid WGS cohort (n = 290), compared to previous ultra-rapid ES cohort (n = **1**)  Supplementary Tables 1–5

Genes (77): ADCY6, AK3, AKAP13, ALPK2, BIN3, CALU, CASTOR2, CCNK, CCPG1, CHMP2B, CHURC1, CKAP4, CLCC1, CLPTM1, COMMD5, CYP2U1, DBN1, DCTN5, EFEMP2, EHBP1L1, EXTL3, FAIM, FAM20B, FCHSD1, FHL1, FHL2, FKBP11, FTSJ3, FZD6, GLMP, GPAM, HEATR5A, HEMK2, HSF1, HSPB8, ISYNA1, ITPRID2, KLHL9, LAMB2, LAMP2, LSM12, LYPLA2, MED15, MEX3D, MID1, MRGPRF, MTRR, NCEH1, NEXN, NFAT5, PCDHGA5, PHYH, PTAR1, RAPGEF6, RIF1, RIPOR1, RPSA, RSPRY1, SEPTIN10, SGK3, SGSH, SLC25A4, SLC33A1, SLC4A2, SPR, SPRYD7, STBD1, TANGO2, TAX1BP1, TMBIM1, TXN, TXNDC12, UCKL1, UTP4, WASHC3, ZDHHC3, ZFAND6
Column: 41591_2023_2401_MOESM1_ESM.pdf-59-Gene_names
Caption: ultra-rapid WGS cohort (n = 290), compared to previous ultra-rapid ES cohort (n = **1**)  Supplementary Tables 1–5

Genes (78): ACLY, ALCAM, AP1S2, BAZ1A, BCAR1, BMPR1A, BMS1, CALD1, CASP14, CDC34, CDK17, CEP97, CLMP, CSPG4, CYB5R1, CYLD, DIABLO, DLC1, DNLZ, DOCK5, DPP3, DSP, EPG5, FBXL12, FBXO28, FBXW11, FOXRED1, FXR2, GRAMD2B, GRB2, GSTT1, HEBP1, HELZ, HK2, ITGA5, ITGA6, KDELR1, KIF3B, KLC2, LRP10, LSM3, LZTS2, MAP2K1, MAPDA, MCEE, MDC1, MNAT1, MTG1, NEK3, NUF2, PCDHGC3, PCNX3, PEX14, PIK3CD, PRKAB2, PSMF1, RDH13, RIPK3, RRBP1, RTN4, SCAMP4, SIN3B, SLC25A16, SLC35A2, STARD13, STEEP1, STOML1, SYNJ2, TMED8, TMEM70, TMOD2, TSEN2, TTC17, TTPAL, UBAC2, VAT1, VIM, ZYX
Column: 41591_2023_2401_MOESM1_ESM.pdf-60-Gene_names
Caption: ultra-rapid WGS cohort (n = 290), compared to previous ultra-rapid ES cohort (n = **1**)  Supplementary Tables 1–5

Genes (78): ABCA1, AMFR, ANO10, APH1A, ARHGAP18, ATXN2, BAG3, BAG6, BICD2, C1orf35, C3orf38, C6orf89, CALCOCO1, CD63, CES2, CLPTM1L, CPPED1, DDX49, DNAJB12, DPF3, DST, EPS8, ERCC5, ERLEC1, EVI5, G6PC3, GALNT4, GBE1, HEBP2, HSPA4L, HTRA2, HYPK, IFIT1, KIAA1191, LAMC1, LMO7, MARF1, N4BP1, NACC1, NDEL1, NFATC2IP, NPC1, NRP1, PDLIM4, PLEC, POFUT2, POLR1D, PPAN, PPP1R12C, PRIM1, PSMA5, PSME4, RABAC1, RASAL2, RHBDD1, RPS19BP1, SERINC1, SLC16A7, SLC35A4, SNX16, SPC24, SPPL2A, SQSTM1, SSH3, STEAP3, SYT11, TAPT1, TFG, TGFB1, TGFBR2, TKFC, TPM3, UBAC1, UBE2J1, UFD1, UNC119, WDR37, ZFYVE19
Column: 41591_2023_2401_MOESM1_ESM.pdf-61-Gene_names
Caption: ultra-rapid WGS cohort (n = 290), compared to previous ultra-rapid ES cohort (n = **1**)  Supplementary Tables 1–5

Genes (77): ACOX1, AGPAT5, AHR, ANKLE2, ANKRD13A, ARFIP1, AXL, B3GAT3, BECN1, BMP2K, CANT1, CASC3, CDK5RAP1, CDR2L, CHMP7, CRYAB, CUEDC1, DAAM1, DNAJC5, EFCAB14, FBXW2, FCGRT, GAPDH, GM2A, GMEB1, GTF2A2, HAGH, HSDL1, IKBKG, INPP5B, IRF2BP1, KIF15, LAMTOR1, LAPTM4A, LEO1, LGALS3BP, LGMN, LOXL1, LPCAT1, MAFF, MALSU1, MTMR12, NECTIN3, NOM1, NPEPPS, NUTF2, ORMDL1, PABPC4, PAFAH1B2, PDLIM5, PGS1, RABGGTA, RBKS, RBPJ, RTN3, SAC3D1, SDAD1, SIL1, SLC30A7, SLC35B2, SLC38A10, SLC3A2, SRCAP, STS, STX12, TGOLN2, THTPA, TMX2, TP53BP2, TYW5, UBAP1, VPS37A, WDR4, XYLB, ZBTB7A, ZNF318, ZPR1
Column: 41591_2023_2401_MOESM1_ESM.pdf-62-Gene_names
Caption: ultra-rapid WGS cohort (n = 290), compared to previous ultra-rapid ES cohort (n = **1**)  Supplementary Tables 1–5

Genes (78): ACSF2, ANKIB1, ANXA1, ANXA11, ANXA2, APOOL, ARB2A, ATP11B, BCAT1, C5orf24, CAMKK2, CAVIN1, CD46, CERS5, CHD8, CHRAC1, CLP1, CLUH, CPNE8, EED, EEF1A2, EIF4A2, ENAH, ERGIC3, FAM3C, FARP1, FASTKD2, FHIP1B, FRA10AC1, GLO1, HELZ2, HIF1AN, IREB2, ISOC2, KCTD12, KCTD9, KIAA1217, LPAR1, LRRFIP2, LTBP3, MADD, MAP2K7, MAP7D1, MOV10, MRPL49, NECAP1, NOTCH3, OGFOD1, OXNAD1, PACS1, PALS1, PDCD6, PEF1, PIK3R1, PON2, PRPS2, RAB11FIP5, RALGAPB, RMC1, RRM1, SCARF2, SH3BGRL3, SLC26A11, SPCS1, STX8, SUMO3, SURF1, TAF6, TNIP1, TOLLIP, TOMM40L, TRABD, TRIM13, TRIOBP, TXNDC9, UTP3, WIPI2, ZC3H7B
Column: 41591_2023_2401_MOESM1_ESM.pdf-63-Gene_names
Caption: ultra-rapid WGS cohort (n = 290), compared to previous ultra-rapid ES cohort (n = **1**)  Supplementary Tables 1–5

Genes (78): ABCF3, ACYP1, ACYP2, ADGRL2, AKAP9, AMPD3, ANKRD54, APRT, ARF4, BCAR3, CAV1, CDC50A, CLCN3, CTSA, CUX1, DLG1, DNAJB11, DNAJB14, DOCK10, ERBIN, ERCC6, FKBP5, G3BP2, GCLC, GFPT2, GGA1, GOLM2, HACE1, HRAS, HSPA13, HSPA5, IFT57, LARP4B, LMF1, LPP, MACF1, MAP3K20, MICAL3, MORF4L1, MTHFR, MYO9B, NDFIP1, NECAP2, NOP14, OSTC, PLA2G15, PPM1F, PPP1CC, PSME3IP1, PTPRF, PUDP, RAB28, RER1, RHOC, RIPK2, RNF126, RPL27A, SESN2, SLC30A5, SLC35F6, SLC7A5, SMG9, SNX9, SOD2, SPATS2L, SPECC1L, SYNRG, TAB2, TANGO6, TIMP1, TIPE3, TMED4, TMEM184C, URGCP, VTI1A, YIPF4, ZDHHC5, ZFYVE16
Column: 41591_2023_2401_MOESM1_ESM.pdf-64-Gene_names
Caption: ultra-rapid WGS cohort (n = 290), compared to previous ultra-rapid ES cohort (n = **1**)  Supplementary Tables 1–5

Genes (78): ACOT8, ADSS2, AP3M2, ARFIP2, ATP6V1D, BTN2A1, CAPRIN1, DFFA, DROSHA, EEF1B2, EIF3F, EOGT, ERLIN2, EXT2, FABP3, FCSK, FILIP1L, FITM2, FKBP14, FUT4, GATAD2A, GIPC1, GNAI1, HAT1, HGSNAT, HM13, HSPH1, IFT25, INPPL1, ITGA1, ITIH3, KCTD10, LARP6, LMAN2L, LMOD1, LPCAT4, LURAP1L, MAGED2, MIB1, NAA30, NAGK, NHLRC3, NOMO2, NTAQ1, NUFIP2, OCRL, ORC2, PLEC, POLE3, POLR1E, PRUNE1, PSEN1, PTDSS2, RAB23, RAB32, RAB43, RAB4B, RBMS2, RILPL1, RIN3, RNGTT, RTN2, SHMT2, SLFN11, SPARC, SPATA20, SPIRE1, SRGAP1, SUMO2, TGFBR3, TPM2, TRPM4, TSPO, UBE2V1, WASF1, WLS, WWP2, YPEL5
Column: 41591_2023_2401_MOESM1_ESM.pdf-65-Gene_names
Caption: ultra-rapid WGS cohort (n = 290), compared to previous ultra-rapid ES cohort (n = **1**)  Supplementary Tables 1–5

Genes (77): AASDHPPT, ABHD12, ACOX3, BAG2, BET1, CACNA2D1, CASP8, CCDC127, CCDC9B, CD46, CD47, CEP170B, CHST12, CIP2A, CLASP1, CLU, CYTH2, DDX51, DGKA, EIF4A1, EIF4G1, ELOVL1, ENDOG, ENPP2, FBLN5, GOPC, GPX8, GSDME, JUP, KATNB1, LPXN, MAP4K5, MB21D2, MBNL2, MGAT1, MSRA, NAA25, OCIAD1, OTUB1, PCBP2, PGLS, PHLDB2, PKD2, PLEKHM2, PNPLA2, PTPN14, PTTG1IP, RABGGTB, RAPGEF2, RBM6, RPL27, RPS6KB1, SEC24A, SEL1L, SESTD1, SETD3, SLC25A17, SLC25A46, SLC38A9, SOWAHC, STX7, STXBP5, SWAP70, TAX1BP3, TMEM87B, TNFRSF1A, TPRG1L, TRIM22, TSPAN6, UBE2A, UBE2N, UHRF2, USP10, USP46, VPS4A, WDSUB1, YJU2
Column: 41591_2023_2401_MOESM1_ESM.pdf-66-Gene_names
Caption: ultra-rapid WGS cohort (n = 290), compared to previous ultra-rapid ES cohort (n = **1**)  Supplementary Tables 1–5

Genes (77): AAK1, ABHD14B, ADH5, AGAP3, AGTRAP, AP4M1, ARHGAP21, ARMC5, ATP1B3, ATP2C1, ATP6V1H, B4GALT7, BNIP3L, BTBD1, C1GALT1, C2orf69, C9orf78, CLNS1A, CSNK1G3, CYB5R3, DNAJC3, DNTTIP2, DPP8, E2F4, EFHD2, EHD2, EIF1AD, EIF5A2, FBXO21, FBXO45, FRYL, GNL2, HEATR5B, HOMER3, IP6K1, ITFG1, ITPR3, JMJD6, KLHDC2, LRRC42, LZTR1, MACF1, MPRIP, MSRB2, MVP, NADSYN1, NKRF, PDCL3, PDIA6, PDZRN3, PGD, PLEKHJ1, PROCR, PSMB5, PTK2, PXN, RAB13, RAB5C, RNF41, RPL28, SCARB2, SLC12A4, STK24, SUPT7L, TAOK2, TDP2, TDRD7, TMEM115, TPM1, TPM2, TRPT1, TSPAN13, TXNDC11, TXNL4B, UBE2H, WDR47, WFS1
Column: 41591_2023_2401_MOESM1_ESM.pdf-67-Gene_names
Caption: ultra-rapid WGS cohort (n = 290), compared to previous ultra-rapid ES cohort (n = **1**)  Supplementary Tables 1–5

Genes (78): ANKRD50, BAD, CARMIL1, CLEC11A, CNOT8, COX15, CTTNBP2NL, EPB41L5, ERAL1, ERGIC2, FARS2, GALNT7, GBA1, GRN, HERC2, HINT1, HSPA8, IFRD2, KCTD15, KIFBP, LARP1, LDLR, LYPLAL1, MAST2, MAVS, MEAF6, MFF, MIB2, MICAL2, MRM3, MSN, MTCH1, MYDGF, MYOF, NACA, NAPG, NAXE, NCSTN, NDUFB3, NDUFV3, NKIRAS1, NR2C2AP, PANX1, PARG, PDCD10, PHAX, PI4K2A, PI4KB, PIP4P2, PPP1R18, PPP1R2, PRKG1, R3HCC1, RAB5B, RAD23B, RASA2, RNF25, ROMO1, SCO1, SEC11A, SHKBP1, SLAIN2, SLC12A2, SMARCAL1, SNX14, SRFBP1, STAU2, TANK, TBC1D10A, TBC1D10B, TEX2, THBS3, TMEM179B, TRIM27, TRIP10, WDR41, WNK1, ZDHHC17
Column: 41591_2023_2401_MOESM1_ESM.pdf-68-Gene_names
Caption: ultra-rapid WGS cohort (n = 290), compared to previous ultra-rapid ES cohort (n = **1**)  Supplementary Tables 1–5

Genes (76): AAR2, ARHGAP17, ARMCX1, ATL1, ATP6V1C1, BPTF, BRD2, CAMLG, CAPZA1, CCDC86, CDC123, CDV3, CEP250, CRABP2, CRYZL1, CSDE1, CTTN, CTU2, DHRS7, DMXL1, DUS3L, DYNC1I2, FBN1, GJC1, HACD3, HAS2, HBS1L, HGS, HSPE1, KCMF1, KCTD21, LGALS8, METAP2, MGRN1, MTR, NADK, NBR1, PACSIN2, PAK1, PCYOX1, PDCD2, PHKG2, PID1, PLD2, PLEKHA1, PLIN2, PLIN3, RBM34, RNF146, SBNO1, SCYL2, SEC24B, SEPTIN8, SGMS1, SHPRH, SLC30A1, SLC4A1AP, SMARCD1, SMYD2, SPAG9, SPTLC1, STK11IP, STRN3, STX6, SYNC, TAF7, TCP11L1, TENT5A, TFDP1, TOR1AIP2, TSC1, TWSG1, UNG, UPF3A, UTP6, ZNG1B
Column: 41591_2023_2401_MOESM1_ESM.pdf-69-Gene_names
Caption: ultra-rapid WGS cohort (n = 290), compared to previous ultra-rapid ES cohort (n = **1**)  Supplementary Tables 1–5

Genes (77): ABRAXAS2, ACTB, ACTR1A, AP3S1, ARHGAP35, ARHGDIA, ARHGEF40, ARL8B, ATP9A, BRAP, BTF3, CAMK2D, CD248, CDK16, CDS2, CHUK, CLINT1, CREG1, CSNK1E, DNAJB1, DR1, DUT, DVL1, DYNC1LI1, EHMT2, EIF3L, EIF4B, EIF6, FKBP4, HERC1, HSD17B7, IKBIP, KIF7, LRCH4, MAPRE1, MARK2, MTCL2, MTHFSD, NEU1, NF2, NISCH, NOP53, NPLOC4, NSMCE2, PANK2, PELO, PEX3, PHKB, PI4K2B, PIN1, PPIC, PPP2R2A, PSMB5, PTP4A1, PTPN1, PTRH2, RNF5, RPS6KA3, SHFL, SOD1, SRPK1, STAM2, STXBP1, SYNE2, TBC1D24, TMEM245, TPRKB, TRMT1, TSG101, UBE2Q1, UBL5, UNC45A, UVRAG, VAT1L, WDR45B, WDR6, ZNF729
Column: 41591_2023_2401_MOESM1_ESM.pdf-70-Gene_names
Caption: ultra-rapid WGS cohort (n = 290), compared to previous ultra-rapid ES cohort (n = **1**)  Supplementary Tables 1–5

Genes (77): ABHD17B, AKAP10, AKT3, ALG13, ARMCX2, ATP6V1A, CAPN2, CBFB, CHPF2, CLCN7, CNOT4, DDI2, DHRS7B, DHX30, DIMT1, EHMT1, EIF3G, EIF4H, FASTKD5, FDX1, GAN, GDAP2, GIGYF1, GLS, GOLGA4, GOLIM4, GOLM1, IRAK4, JPT2, LDHA, LIMA1, LRRC8A, LYPLA1, MAP2K2, MITD1, MPP1, NAMPT, NCLN, NDUFS8, NEGR1, PAK2, PDE12, PDIA4, PHF1, PNPLA6, POP1, PPP3R1, PRDX6, PSAP, PTGR2, RAB5A, RAB7A, RABGEF1, RELCH, REXO4, RICTOR, RIOX2, RPS27, RWDD4, SHROOM3, SLC25A11, SPCS3, SSR1, SSR4, STAU1, STRN4, SYNM, SZRD1, TBL3, TRAPPC3, TRMT5, UBE4B, UFC1, UTP20, VAPB, VDAC2, ZC3H7A
Column: 41591_2023_2401_MOESM1_ESM.pdf-71-Gene_names
Caption: ultra-rapid WGS cohort (n = 290), compared to previous ultra-rapid ES cohort (n = **1**)  Supplementary Tables 1–5

Genes (78): AAMP, AATF, ABHD16A, AFDN, AGO2, AKAP11, AP4B1, ARRDC1, ARSA, BRI3BP, CAMSAP2, CFAP36, CLTC, CWC22, DCAF13, DDHD2, DDX10, DDX47, DDX56, DIP2B, EEF1A1, EEF1G, EML2, EPS15L1, ERP44, EXOC2, FAM8A1, GCC2, GRSF1, HECTD1, IGFBP4, IMP4, ITGA8, KAT7, KAT8, KDELR2, KIF1B, MED1, MINK1, MON1B, NAALADL2, NCK2, OTUD7B, PDCD5, PGM3, PICALM, PRDX1, PRDX3, PRXL2C, PTPN12, RAB24, RBM19, RCN3, RNF123, RNF170, ROCK1, RPF1, RPS28, S100A13, SCAMP2, SERPINB6, SF3B4, SLC38A1, SLC38A5, SLX9, SMARCC1, SNIP1, SNX12, TADA3, TM9SF3, TMED5, TRA2A, TTC4, USP33, USP34, YME1L1, ZFAND2B, ZFP91
Column: 41591_2023_2401_MOESM1_ESM.pdf-72-Gene_names
Caption: ultra-rapid WGS cohort (n = 290), compared to previous ultra-rapid ES cohort (n = **1**)  Supplementary Tables 1–5

Genes (78): AAGAB, ACP1, AMZ2, ANKRD27, APP, ATG16L1, BAG5, BIN1, CASK, CBL, CDC42BPA, CERS2, CLASP2, CLEC16A, CMC1, CNPY4, CYBA, DGKH, DNAJB6, DPP4, EPHA2, FASTKD4, GET1, GLRX3, GORASP2, GRB10, GTF2H2C, KIDINS220, KRT80, LIMD1, LMF2, LTAP1, MED20, MPHOSPH10, MPHOSPH6, NANP, NDUFB5, NEDD1, NOAZFP, NRDC, NSD3, NSUN2, NT5DC1, PIGU, PIK3R2, POLR2M, PPP3CC, PPP6R1, PPP6R2, PRPF39, PRRC2A, PTCD1, PTRH1, QRSL1, RAB21, RAB2B, RALGAPA1, RIOX1, RPS6, SARS2, SCAF8, SDCBP, SELENOO, SLC39A14, SUMO1, TAOK1, TBC1D7, TENM2, TMED1, TRIM4, TTC7A, UBAP2L, UST, UTP15, VPS13A, VPS52, YEATS4, ZMPSTE24
Column: 41591_2023_2401_MOESM1_ESM.pdf-73-Gene_names
Caption: ultra-rapid WGS cohort (n = 290), compared to previous ultra-rapid ES cohort (n = **1**)  Supplementary Tables 1–5

Genes (78): ADPGK, ALDOA, ALG11, AP3B1, APPL2, ARL10, ATG13, ATPAF1, B2M, BPGM, COG5, COPE, DCTD, DDX20, DKK3, DPYSL2, EI24, EIF4E, EIPR1, EXOC1, FBXO9, FGGY, GAK, GALNT1, GDPGP1, GREM1, GSTZ1, HCFC2, HDHD2, HSP90AB1, IFIT5, IGBP1, MAN1A2, MAP2K4, MAP3K3, MOB3A, NDUFAF3, NOL11, NSF, OTUD4, PABPC1, PAFAH2, PHKA2, PKN2, POLR1G, POLR3D, PPIP5K2, PVR, PYM1, RAB11B, RIOK3, RPL6, RPL7, RPL9, RPS13, RRAGC, RRAS, RRP7A, SEC16A, SESN3, SHISA4, SIGMAR1, SLMAP, SMN1, STK10, SYNJ1, TERF2IP, TM7SF3, TMEM181, TXLNA, UBR4, WDR1, WDR20, WRAP53, YTHDF2, YWHAG, ZMIZ1, ZNF148
Column: 41591_2023_2401_MOESM1_ESM.pdf-74-Gene_names
Caption: ultra-rapid WGS cohort (n = 290), compared to previous ultra-rapid ES cohort (n = **1**)  Supplementary Tables 1–5

Genes (78): ALG9, ARHGAP1, ATP11C, CALU, CHMP1A, COMMD9, CORO1B, CRAT, CSNK2A1, CTDSP1, CTPS1, DDX52, DHRS4, DHX37, DNAJA3, DNAJC10, DPH6, DYNC1LI2, EGFR, EMC1, EXOC3, EXOC7, FAS, GPD1L, GRAMD1A, GRIPAP1, GSTO1, HABP4, HEATR1, HEXB, HNRNPAB, HSP90B1, IBTK, IMP3, IRAK1, KIFAP3, LIN7A, MAPKAP1, MED14, MED17, MICU1, MOCS2, MRPL10, MRPL41, MT-ND2, MTHFD1L, NABP2, NDUFV2, NUDT19, P4HA1, P4HA3, PAPSS2, PFKP, PIGX, PNO1, RHBDF1, RNF114, RPS29, RPS5, RRBP1, SCO2, SLC1A4, SLC35B3, SLC7A1, SMG6, SND1, SPG11, TMEM43, TPT1, TUBB6, TUT7, UBE3C, UTP18, WARS2, WASF2, WDR46, XPO6, ZFTRAF1
Column: 41591_2023_2401_MOESM1_ESM.pdf-75-Gene_names
Caption: ultra-rapid WGS cohort (n = 290), compared to previous ultra-rapid ES cohort (n = **1**)  Supplementary Tables 1–5

Paper: PMC10353936 (part 1 of 3)
